Source: Rummagene, which extracts columns of genes from supplementary tables. Genes are given as human symbols even where the study used another organism, and not in the table's order.

Genes (32): ABAT ADSL ADSS1 ADSS2 ALDH5A1 ALDOA ALDOB ALDOC ASS1 CAD ENO1 ENO2 GAPDH GFPT1 GFPT2 GLS GLS2 GLUD1 GLUD2 GLUL GOT1 GOT2 GPI HK2 LDHA PGAM1 PGAM2 PGM1 PGM2 PKLR PKM PPAT
Column: iovs-61-2-10.nxml--Gene_Symbol
Caption: the context of elevated expression of anaplerotic metabolic enzymes in immature SPs (Fig. 7; **Table 2**)  Segregated Expression of Anaplerotic and Cataplerotic Metabolic EnzymesALDOAALDOBALDOCENO1ENO2GAPDHGPIHK2LDHAPGAM1PGAM2PGAMPGM1PGM2PKLRPKMABATADSLADSSADSSL1ALDH5A1ASS1CADGFPT1GFPT2GLSGLS2GLUD1GLUD2GLULGOT1GOT2PPAT

Paper: PMC7324440
